Paper: PMC9135982
Gene lists read by software from the paper's tables and supplementary files (Rummagene). Names were converted to human gene symbols, whatever the organism studied; row order is not kept.

Column: 12887_2022_Article_3350.nxml--Gene
Caption: (www.genome.gov/gwastudies) and the related literatures, the candidate genes and SNPs were shown in Table **2**  The characteristics of candidate gene associated with obesity and precocious pubertyADCY3BDNFFTOKCTD15LEPNEGR1SEC16BTMEM18TNNI3KMC4R
Genes (10): FTO LEP ADCY3 SEC16B BDNF MC4R NEGR1 TNNI3K KCTD15 TMEM18
